Source: Rummagene, which extracts columns of genes from supplementary tables. Genes are given as human symbols even where the study used another organism, and not in the table's order.

Genes (81): CSK, ZNF502, RPS26, MON1B, SCAI, SLC25A13, KNDC1, LANCL1, MPI, UFL1, PRKAR2A, FASTKD5, TSPYL4, GPR27, SCAMP2, P4HTM, FAM180B, ZNF23, CCDC32, ERICH2, SHMT1, GPX1, SUOX, RNF123, URM1, SDCCAG8, CDK14, NUP43, DNAH11, LATS1, NELFA, PPP6C, GMPPB, RPRD2, MRPS21, KIF3B, S100A1, ECM1, ACADL, UBA7, PACSIN3, UBOX5, IL23A, KCNH2, LLGL1, NUDT18, INTS1, SP4, SEMA3B, MST1R, COX11, BAK1, SLC38A3, SNRPC, RBM6, GINM1, AMT, TSKU, ZNF35, KLHDC8B, TARS2, NMT1, CYB561D2, CELSR3, PTK2, BLTP3A, DCAKD, HEXIM1, FUBP1, CTBP2, ZNF501, DNMT3B, MST1, MAU2, SEMA3F, ZNF197, VPS33B, RAD51, ACSF3, CEP170, GRK4
Column: nihms-1949313.nxml-Table_1-Gene_Symbol

Genes (17): RNF123, ECM1, SDCCAG8, MON1B, SUOX, GPX1, GPR27, BLTP3A, NMT1, TARS2, CEP170, GMPPB, SLC25A13, CELSR3, PTK2, SP4, RPRD2
Column: NIHMS1949313-supplement-1.pdf-2-up-regulated_genes

Genes (16): AMT, CTBP2, RBM6, ZNF197, FUBP1, SNRPC, CSK, MST1, INTS1, MRPS21, RPS26, ZNF501, SEMA3B, SEMA3F, VPS33B, P4HTM
Column: NIHMS1949313-supplement-1.pdf-2-down-regulated_genes

Genes (25): GRK4, SCAI, KIF3B, NELFA, CDK14, S100A1, KNDC1, MST1R, SHMT1, GINM1, TSPYL4, DNAH11, IL23A, TSKU, BAK1, FASTKD5, LANCL1, MPI, SCAMP2, UFL1, KLHDC8B, DNMT3B, ZNF23, NUP43, PPP6C
Column: NIHMS1949313-supplement-1.pdf-3-PRKAR2A

Genes (22): ZNF502, FAM180B, SLC38A3, URM1, UBOX5, ERICH2, CCDC32, NUP43, LATS1, UBA7, DCAKD, MAU2, KCNH2, LLGL1, COX11, CYB561D2, HEXIM1, ACSF3, PACSIN3, ZNF35, RAD51, ACADL
Column: NIHMS1949313-supplement-1.pdf-3-NUDT18

Genes (34): INKA2, SPHKAP, RBM5, TCTA, RHOA, BBX, PABPC4, AMIGO3, SLC4A10, CDHR4, CAMKV, PCCB, RABGAP1L, EOMES, BSN, ERBB4, ADGRB2, IHO1, LAMB2, TRAIP, DAG1, DHX30, EIF4E3, CPS1, NICN1, IP6K1, NRXN1, PRPF3, CCDC71, ROBO2, MON1A, MSL2, GNAT1, CIMIP7
Column: NIHMS1949313-supplement-1.pdf-5-MAGMA

Genes (25): VPS33B, RBM6, DCAKD, KIF3B, NUDT18, NMT1, SP4, SLC25A13, SDCCAG8, GPX1, RNF123, SEMA3F, MST1R, BLTP3A, ECM1, TSKU, NUP43, RPRD2, TARS2, LANCL1, MRPS21, GMPPB, SNRPC, UBA7, CEP170
Column: NIHMS1949313-supplement-1.pdf-5-Shared

Genes (33): MST1, FUBP1, UFL1, ZNF35, ZNF197, PACSIN3, GPR27, KNDC1, MAU2, SUOX, AMT, UBOX5, KLHDC8B, PTK2, ZNF501, FASTKD5, INTS1, MON1B, HEXIM1, SEMA3B, P4HTM, PRKAR2A, ACADL, CTBP2, SCAMP2, CELSR3, CCDC32, GINM1, GRK4, MPI, TSPYL4, RPS26, CSK
Column: NIHMS1949313-supplement-1.pdf-5-S-PrediXcan

Genes (38): SDK1, JAKMIP3, NUMB, PHF2, IST1, SLC24A3, ATP13A1, DCC, FHL5, EXD3, LAMA2, FYN, NCAM1, FAM120A, PPP1R13B, ILF3, EFNB2, GRM3, ACBD4, ASTN2, RERG, ILRUN, IP6K3, KATNA1, C17orf58, FOXP2, LIN28B, UQCC2, ZRANB1, ZNF821, DNM1, GABRB2, ATXN1L, MAML3, ASXL3, ZNF101, HEXIM2, MLLT10
Column: NIHMS1949313-supplement-1.pdf-6-STAG1

Genes (22): LATS1, ZNF23, CDK14, DNMT3B, URM1, IL23A, RAD51, SHMT1, BAK1, S100A1, SLC38A3, ACSF3, SCAI, FAM180B, ERICH2, LLGL1, PPP6C, ZNF502, DNAH11, NELFA, COX11, CYB561D2
Column: NIHMS1949313-supplement-1.pdf-6-KCNH2

Genes (13): RPS26, GPX1, ECM1, COX11, CCDC32, MRPS21, RNF123, SUOX, DCAKD, LANCL1, NMT1, GMPPB, MPI
Column: NIHMS1949313-supplement-1.pdf-8-Gene_Symbol

Genes (6): RBM6, GMPPB, URM1, DCAKD, RPS26, GINM1
Column: NIHMS1949313-supplement-1.pdf-9-RPS26

Genes (6): KCNH2, FUBP1, AMT, GPX1, IL23A, CSK
Column: NIHMS1949313-supplement-1.pdf-13-Symbol

Genes (13): PTK2, SLC25A13, NMT1, PRKAR2A, SUOX, LATS1, RAD51, MST1R, SLC38A3, SHMT1, TARS2, S100A1, P4HTM
Column: NIHMS1949313-supplement-1.pdf-15-Unnamed_0

Paper: PMC10924073
